Paper: PMC9719152
Source: Rummagene, which extracts columns of genes from supplementary tables. Genes are given as human symbols even where the study used another organism, and not in the table's order.

Column: 12864_2022_Article_9024.nxml--Gene
Caption: ω ratio for all branches in the phylogeny showed that ω values varying from 0.005**1**  Two-ratio model estimating ω values in 16 limb-related genes in mammalsBMP2Two-ratio (ω0, ωc)BMP4BMP7FGF8FGF10GREM1HAND2LMBR1HOXA13PITX1PTCH1SMOSHHTBX4TBX5WNT9A
Genes (16): TBX5, FGF10, HOXA13, SMO, HAND2, BMP2, BMP4, PITX1, PTCH1, FGF8, LMBR1, GREM1, SHH, WNT9A, BMP7, TBX4

Column: 12864_2022_9024_MOESM1_ESM.doc-1-Gene
Caption: ω ratio for all branches in the phylogeny showed that ω values varying from 0.005**1**  Additional file 1: Table S1. Selective pressure analyses of 16 limb-related genes and evidence of positive selection on the LMBR1 and PTCH1 genes in mammals using branch models. Table S2. Cetacean-specific site mutations number in the 17 known enhancers of limb-related genes and genomic position of overlapped CNEs. Table S3. ZRS transcription factor binding sites analysis. Table S4. Cetacean-specific changes identified in 16 limb-related genes. Table S5. Ensembl transcript IDs, GenBank accession numbers of limb-related genes used in our study. Table S6. FGF8 gene amplification in this study. Table S7. Primers used in this study
Genes (8): SHH, FGF10, HAND2, TBX4, BMP7, GREM1, BMP4, FGF8

Column: 12864_2022_9024_MOESM1_ESM.doc-2-Transcription_factor
Genes (45): RXRB, ETV5, STAT1, BRD4, USF1, NCOR2, MEF2A, SP2, IRF4, EZH2, MYC, CREBBP, MED1, RUNX1, HDAC1, ERG, STAT3, CBFB, STAG1, RBPJ, FLI1, PML, STAT5A, YY1, RXRA, SPI1, CDK8, SMARCA4, MYB, RXRG, EP300, BCL6, RNF2, ELF1, FOXM1, SPIB, CREB1, THRA, TRIM28, ZNF384, CTCF, TCF3, MAX, TBL1X, ETS1

Column: 12864_2022_9024_MOESM1_ESM.doc-3-Gene
Genes (10): BMP7, GREM1, TBX4, LMBR1, BMP2, SHH, BMP4, TBX5, PTCH1, SMO
